Paper: PMC9794727
Source: Rummagene, which extracts columns of genes from supplementary tables. Genes are given as human symbols even where the study used another organism, and not in the table's order.

Column: 41698_2022_335_MOESM1_ESM.xlsx-Supplementary_Table_4-GENE
Caption: During the first two years (June 20**1**)  Supplementary Data
Genes (12): BAD, BAK1, BBC3, BCL2, BCL2L12, BCL2L13, BCL2L14, BCL2L15, BID, BIK, BMF, MCL1

Column: 41698_2022_335_MOESM1_ESM.xlsx-Supplementary_Table_5-Unnamed_1
Caption: During the first two years (June 20**1**)  Supplementary Data
Genes (9): AKT3, ALK, BRAF, CDK4, CDK6, FGFR4, KRAS, MET, NF1
